Source: Rummagene, which extracts columns of genes from supplementary tables. Genes are given as human symbols even where the study used another organism, and not in the table's order.

Genes (6): BTC EGF EREG HGF HRG IGF1
Column: MSB-17-e10026-s001.xls-Table-Unnamed_1; MSB-17-e10026-s006.xls-Table-Unnamed_1
Caption: many input trajectories, we extracted a collection of signature motifs for each class (Fig **EV1**)  Table EV3  Click here for additional data file

Paper: PMC8034356
